Gene lists read by software from the paper's tables and supplementary files (Rummagene). Names were converted to human gene symbols, whatever the organism studied; row order is not kept.

Genes (743): CTPS1, NRP1, CDH2, GPSM3, IFNA13, IL33, IL36G, CD28, MMP7, IFNA4, PRF1, TNFAIP3, IL2RG, PDE6C, IL17REL, BMP3, RPL37A, YBX2, ICAM1, GATA2, KANK2, TREML4, CSF3R, FGF18, TNFRSF12A, IFNB1, ATP6V1B2, NPL, TNFAIP2, CD200, CXCR1, IL17C, MINPP1, DAZAP2, HVCN1, IL2, TIMM13, PORCN, KIR2DS2, ISG15, CXCL12, DAPK2, B2M, DGKH, CD4, TMIGD2, TREM2, BMP10, IRF1, CD33, KLHL7, GLS2, CD209, TNFSF13B, HS3ST1, GMPR, MX1, AHCYL1, HLA-DPA1, STAT1, CLTB, IL18BP, ICOSLG, TGFBR1, IL6, KLRG1, ACADM, CD14, MFAP3L, ZCCHC2, C1orf54, TNFSF13, CMA1, BMPER, NCF1, BACH2, HLA-B, OAS3, TGFBR2, TNFRSF1A, IL16, CRTC2, IDO1, PTGER2, CD38, ATP5MG, IFNE, CDC5L, CCNB1, IFNGR2, LMNB1, TNFSF18, TIPE1, CXCL9, IL18R1, BMP7, HLA-E, IL17RA, COX7A2L, GEMIN6, OAS1, PDCD1, CCL5, IFNA7, KIR2DS5, HNMT, TNFAIP1, ADORA2A, BMP5, EXOC6, SRA1, NME8, CCL24, SCARB1, FCGR1A, BMP15, FASLG, KIR2DL3, IL1A, SLAMF1, VCAM1, CCR4, PPARG, CXCR3, CCL18, FST, BMPR2, CD3D, ATP6V1A, PTRH2, ANXA1, ITIH2, TNFRSF18, CXCL11, CYP27A1, GZMB, VNN2, IL36A, CSTB, CCL3, FPR1, C1GALT1C1, TNFRSF13B, TGFB1I1, CXCL17, ESCO2, HMOX1, BTNL2, HLA-DRB1, LGALS9, CPM, CD27, ABAT, NUF2, DDX55, CD300LB, PLAU, FPR2, TIPE2, EIF1, IL22RA2, TACSTD2, CCR3, C1QC, OAS2, HDC, TNFRSF6B, IL36RN, CARD8, TGFB3, HOXA1, TNFRSF14, TNF, IFNL2, CXCR5, BMP4, GBP3, TNFSF9, SMCO4, FOSB, IL1RN, ALDH1A2, ITK, CD244, TAGAP, NAA16, CCL4L1, IFNLR1, FTL, CCL17, TIGIT, CXCL8, GNG7, CTLA4, HLA-DMA, FSTL1, IFNG, CR2, ANXA5, PTGS2, IRF7, ENTPD5, EPOR, CD160, CD19, FZD2, LAMP2, FADD, XCL2, VTCN1, IL33R, CCL28, BMP2K, ACTR3, REL, S100A9, NOX1, EXO1, XCL1, AKT3, IFNAR2, SLAMF9, FOSL1, SELP, CSF2RA, CCL3L1, CETN3, FCGR2A, ASGR2, HEY1, KLRF1, SPP1, IL10, RTKN2, CCR9, GZMA, CD274, IL4R, GASK1B, ILF2, CXCR2, AIF1, RAB38, TOGARAM2, TRAT1, CCL1, IFNA14, IL20RB, VSIR, TBX21, IL23R, TCL1A, MAPK7, RNASE3, NR4A3, GIPR, IDO2, BMPR1A, IL2RB, TNFRSF13C, CD200R1, CNR1, CFL1, ILK, C5AR2, IL17RD, HIVEP2, CFP, IFIT1, LGMN, TNFSF14, IFNK, CD22, GZMK, TNFRSF11B, TNFSF10, XPO6, SLA, NECTIN3, AKNA, IL15RA, CSE1L, IFITM3, AHR, PLA2G2D, LAMC1, IL7, TNFRSF8, IL38, RPS7, SLC6A4, CNPY4, ITGAM, CDH3, IL3, ADGRE1, UPP1, FUT4, CCL23, CAPZA1, NIBAN3, FCRLA, NFATC2IP, CD86, CYTH1, IL12B, IL23A, HLA-DRB5, FUT5, DYNLL1, TNFRSF4, ITGA9, KIR2DL1, CCL4, PTGES2, PLAUR, CLEC17A, KLRC1, IL12RB2, INPP5F, IL31, BCL2, IL10RA, IL2RA, TGFB1, IL25, TNFSF8, IL27, IL21R, CCR8, IL9R, CD80, ZAP70, C1orf162, LCK, PSAT1, CDHR1, CCR2, IL32, TNFRSF21, CCL3L3, RRAGD, ABCD1, MYL6B, IL13, NKG7, IGFBP5, IL17F, IKZF1, CD40LG, FCGR2B, CYP27B1, HAVCR2, S100A4, IFNA16, CXCL3, MPL, PTGES, CCL21, ATP5F1B, IGSF6, CNR2, VNN1, TGFBI, IL37, CXCL16, DACH1, IL1RAP, SLC15A3, IFNA17, CSNK2A2, HSPB6, CTBS, BTN3A2, LDB3, BIRC3, DCAF12, CCL25, CD3E, EPO, RHOA, IL12RB1, ATP5F1A, KNTC1, SLC18A2, GPR65, CD79B, IL18RAP, HLA-F, HLA-DQA1, MICAL3, MX2, TNFRSF25, MICB, IL4I1, AQP9, KRT86, HLA-DQB1, P2RY10, AXL, IFNA6, CTSZ, ICAM2, TNFSF12-TNFSF13, TIPE3, RDX, PRC1, AIM2, TNFSF11, HLA-C, ITGAL, CD302, FUCA1, LILRB5, FABP5, KIR2DS1, BLK, PDPN, IL21, IL22, DYRK2, TEX264, TGFB2, KIRREL3, ILF3, ASGR1, HLA-G, CSF2, IRAG2, CLEC1A, CYRIA, IL6ST, CTSD, LST1, BCL11B, CCL22, CRTC3, PNOC, IFNA8, FCN1, CCRL2, FCRL2, CXCR6, CCR1, HLA-DOA, CSF1, CCR5, IL1RAPL2, METTL21A, HLA-DRA, CXCL1, TPO, CD37, BRIP1, CSTA, CD2, KIF11, ILDR2, S100A8, THBD, CX3CR1, CDK5, CXCR4, MARCKSL1, IL17RB, EGR3, PSMC4, MLST8, CXCL13, MS4A2, RSAD2, IL6R, GPR146, CXCL10, MPZL1, TNFRSF10C, BMPR1B, IL17A, TNFSF4, HFE, ICOS, DBNL, FABP1, DEPDC5, AKR7A3, CD44, IL13RA1, TREM1, TNFAIP6, IL26, RPS24, IL17D, KIR2DS4, CD101, IL34, CSF1R, FES, BTN2A2, MS4A1, IFNA21, IL7R, SELL, CD69, CD36, EIF4A1, ALDH9A1, IL10RB, LILRA5, FRAT2, NOTCH3, TNFAIP8, HDGFL2, BMP8B, IL11, IL3RA, CNPY3, TNFSF15, ISG20, BST2, CTSG, TAP1, NOS2, CCL27, IL15, LAIR1, ILDR1, ADRM1, TSLP, ATIC, IL1R2, ERBB3, IFNAR1, TNFRSF17, CYBB, CXCL6, RNASE2, DLL4, IL1B, RPS9, IL9, TGFA, KIR3DL1, ILKAP, CCL7, IFNA2, PARVG, IARS1, CCL20, CSF2RB, CCND1, LAG3, PLAT, IL20, GNLY, FCRL5, CD58, BLNK, IL22RA1, IL13RA2, IFNL3, ISM2, FZR1, UBASH3A, SDCBP, GPRC5C, ARL1, UPK3A, BMP8A, HHLA2, IFNA10, FCGR3A, HLA-DOB, IL5RA, BMP1, CCDC88A, FERMT3, TNFRSF19, IFNGR1, CD226, CD207, IFIT2, CSF3, KIR3DL2, TREML1, GRB2, ITGA2, ALDH3A2, PIK3IP1, BASP1, UBD, KDM4C, CCNA1, CD180, ARHGAP15, IL4, TMBIM6, BCL2L1, ACTG1, NOCT, IL27RA, CD40, CPA3, AHSA1, IL12A, IL18, HRH1, GPT2, ADAMTS3, CCL15, IL5, F11R, ETS1, ALOX15, C5orf15, CCL14, CX3CL1, HLA-DPB1, BTLA, CEACAM8, TGFBR3, IL20RA, TNFRSF11A, SIGLEC8, FCRL3, STAP1, ST3GAL6, PDCD1LG2, TNFSF12, CD8A, HSPA4, PNPLA6, HK3, TLR2, DDX4, CD70, TNFRSF10D, PSAP, C1QB, HS2ST1, GPR137B, IL24, ELMOD3, CD109, IL36B, FN1, MBP, RAB1A, CLEC4C, GRIN1, HSPA6, CD276, SNURF, HLA-DQB2, HDAC9, IL11RA, DUSP2, RRP12, GZMH, KRT80, SPCS3, ADAM28, TXNIP, CD48, SLC7A7, IL1R1, CCL13, TNFRSF10A, HACL2, DPYD, SPIB, RGS1, IFNA1, AMPD2, CCR7, EIF3M, WNT5B, CCR10, NCR1, FCRL1, CRTAM, DAXX, CREB1, TNFRSF1B, SIGLEC5, HLA-DMB, MMP15, BMP6, SP100, PQBP1, GPR27, CCL26, PLA2G2A, CCL8, IL19, HLA-A, HLA-DQA2, IL36R, FRMD4A, LCORL, IL17B, CRYBB1, ARHGAP25, P2RY14, CCL11, TNFRSF10B, BMP2, IFNL1, LGALS1, ACP5, SLC25A37, CD3G, PILRA, IL17RC, CCR6, TNFRSF9, CCL16, SAMSN1, CCL2, PKD2L2, CLEC9A, IFIT3, CD1D, CREB3L4, RUBCN, CXCL5, CXCL14, IL17RE, CCT6B, ADGRE3, CLIC2, AMT, CAPG, IFNA5, CCL19, CXCL2, TIRAP, IL31RA, RETNLB, CD8B, IL1RAPL1, GPR183, TGFBRAP1, IFNW1
Column: 41419_2023_6376_MOESM8_ESM.xlsx-Sheet1-Symbol
Caption: several genes related to immune were screened for further analysis (Fig. 5B, Supplementary Table **S6**)  Supplementary Table S6

Paper: PMC10770166
